Paper: PMC12336727
Gene lists read by software from the paper's tables and supplementary files (Rummagene). Names were converted to human gene symbols, whatever the organism studied; row order is not kept.

Column: tau-14-07-1990-supplementary.pdf-0-Unnamed_0
Genes (12): CASP1 MS4A7 MS4A6A LAPTM5 RNASE6 RUNX2 THEMIS2 ALOX5 LAIR1 GPR183 BIRC3 ARL4C
